Paper: PMC10287711 (part 2 of 4)
Gene lists read by software from the paper's tables and supplementary files (Rummagene). Names were converted to human gene symbols, whatever the organism studied; row order is not kept.

Column: 41467_2023_39287_MOESM13_ESM.xlsx-Discovery_MDAMB231-Gene_names
Genes (1029): AARS1 ABHD14B ABRACL ACAA2 ACAT1 ACAT2 ACLY ACO1 ACO2 ACOT7 ACP1 ACTB ACTG1 ACTL6A ACTN1 ACTN4 ACTR1A ACTR2 ACTR3 ACY1 ACYP1 ADAM10 ADAM8 ADAM9 ADGRG6 ADH5 ADK ADSL ADSS2 AGR2 AGRN AHCY AHNAK AHSA1 AIFM1 AIMP1 AK1 AK2 AKR1A1 AKR1B1 AKR1C1 ALAD ALCAM ALDH7A1 ALDH9A1 ALDOA ALDOC ALYREF ANG ANGPTL4 ANP32A ANP32B ANP32E ANXA1 ANXA5 ANXA6 AP1B1 AP2A1 AP2B1 APEH APEX1 APLP2 APP ARCN1 AREG ARHGDIA ARHGDIB ARPC1A ARPC1B ARPC2 ARPC3 ARPC4 ARPC5 ARPC5L ASAH1 ATIC ATOX1 ATP1A1 ATP1B1 ATP5F1B ATP6AP1 ATRN AXL B2M B4GALT1 B4GALT5 B4GAT1 BAG3 BANF1 BASP1 BCAM BCAT1 BCAT2 BCCIP BKGD BLMH BLVRA BLVRB BOLA2 BPNT1 BSG BTD BTF3 BZW2 C11orf68 C1QBP C1R C3 CA2 CAB39 CACYBP CALD1 CALM1 CALR CALU CAND1 CANT1 CANX CAP1 CAPG CAPN1 CAPN2 CAPNS1 CAPRIN1 CAPZA1 CAPZA2 CAPZB CARS1 CAST CAT CBR1 CBX1 CBX3 CCDC80 CCN1 CCN2 CCT2 CCT3 CCT4 CCT5 CCT6A CCT7 CCT8 CD44 CD59 CD81 CD9 CDC37 CDCP1 CDV3 CFB CFH CFL1 CFL2 CFP CHMP3 CHORDC1 CHST11 CKB CLIC1 CLIC4 CLSTN1 CLSTN3 CLTC CLU CMBL CMPK1 CNBP CNDP2 CNN2 CNN3 CNPY2 COCH COL12A1 COL18A1 COL1A1 COL1A2 COL4A2 COL5A1 COL6A1 COL6A2 COL6A3 COPA COPB1 COPB2 COPE COPG1 COPS4 CORO1B CORO1C COTL1 COX6B1 CPA4 CPE CPOX CPQ CPSF6 CPVL CRABP2 CRAT CRIM1 CRK CRKL CRYZ CS CSE1L CSF1 CSF2 CSPG4 CSRP1 CST1 CST2 CST3 CST4 CSTB CTBS CTSA CTSB CTSC CTSD CTSL CTSV CTSZ CTTN CUTA CX3CL1 CXCL1 CXCL8 CYB5A CYCS CYRIB CZIB DAG1 DARS1 DBI DCN DCPH1 DCTN2 DCTPP1 DDAH1 DDAH2 DDB1 DDX1 DDX21 DEK DENR DHPS DHX15 DHX9 DKK1 DLD DLG1 DNAJC9 DNASE2 DNPEP DPP3 DPP7 DPYSL2 DR1 DSC2 DSG2 DSTN DUT DYNC1H1 DYNLL2 ECH1 ECHS1 ECI1 ECM1 EDF1 EDIL3 EEF1A2 EEF1B2 EEF1D EEF1E1 EEF1G EEF2 EFEMP1 EFNA5 EFNB2 EGFR EHD1 EIF2S1 EIF2S2 EIF3A EIF3B EIF3D EIF3F EIF3G EIF3J EIF3K EIF3L EIF3M EIF4A1 EIF4B EIF4G1 EIF4H EIF5 EIF5B EIF6 ELAVL1 ELOB ELOC EMD EML2 ENO1 ENO2 ENOPH1 ENPP1 ENSA EPHA2 EPHB2 EPRS1 ERAP1 ERH ERP29 ERP44 ESAM ESD ETF1 EWSR1 EXT1 EXT2 EXTL2 EZR F3 FABP5 FAH FAHD1 FAM120A FAM3C FASN FAT1 FBLN1 FBLN7 FBN1 FBP1 FDPS FEN1 FH FKBP1A FKBP2 FKBP3 FKBP4 FLNA FLNB FLNC FN1 FSCN1 FST FSTL1 FSTL3 FTH1 FTL FUBP1 FUCA1 FUCA2 FUS G3BP1 G6PD GAA GALC GALNS GALNT2 GALNT5 GANAB GAPDH GART GAS6 GBA1 GBE1 GCLC GCNT2 GCSH GDF15 GDI1 GDI2 GFPT2 GGCT GGH GLA GLB1 GLG1 GLO1 GLOD4 GLRX GLRX3 GM2A GMFB GNAS GNB1 GNPDA1 GNS GOLM1 GOT1 GOT2 GPC1 GPI GPX3 GRB2 GRN GRPEL1 GSN GSR GSS GSTM3 GSTO1 GSTP1 GSTZ1 GXYLT1 GYG1 H1-2 H4C1 HADH HAGH HARS1 HDGF HEBP1 HEBP2 HEXA HEXB HIBADH HINT1 HK1 HLA-A HLA-B HMGA1 HMGB2 HMGB3 HMGN1 HMGN2 HNRNPA0 HNRNPA2B1 HNRNPA3 HNRNPAB HNRNPD HNRNPDL HNRNPF HNRNPH1 HNRNPH3 HNRNPK HNRNPL HNRNPM HNRNPR HNRNPU HP1BP3 HPRT1 HSP90AA1 HSP90AB1 HSP90B1 HSPA13 HSPA4 HSPA4L HSPA5 HSPA8 HSPA9 HSPB1 HSPD1 HSPE1 HSPG2 HSPH1 HTRA1 HYOU1 IARS1 ICAM1 ICAM2 IDH1 IFI30 IFT25 IGF2 IGF2R IGFBP1 IGFBP3 IGFBP4 IGFBP6 IGFBP7 IGFBPL1 IL6 IL6ST ILF2 ILF3 IMPA1 IPO5 IPO7 IPO9 IQGAP1 ISG15 ISOC1 ITGA2 ITGA3 ITGB1 ITM2B JAG1 JPT1 KARS1 KHSRP KIF5B KISS1 KPNA2 KPNA4 KPNB1 KRT18 KYNU LACTB2 LAMA5 LAMB1 LAMB3 LAMC1 LAMC2 LAMP1 LAMP2 LAP3 LASP1 LAYN LCN2 LCP1 LDHA LDHB LDLR LFNG LGALS1 LGALS3 LGALS3BP LGMN LIF LIPA LMAN2 LMNA LMNB1 LMNB2 LOX LOXL1 LOXL2 LRRC59 LRRFIP1 LSM5 LSM8 LTA4H LTBP1 LTBP3 LTBP4 LXN MACROH2A1 MAN1B1 MAN2A1 MAN2B1 MAN2B2 MANBA MANF MAP1B MAP4 MAPK1 MAPK14 MAPRE1 MARCKS MARCKSL1 MAT2A MAT2B MATN3 MATR3 MCAM MDH1 MDH2 MDK ME1 MET MFAP2 MFGE8 MGAT2 MGAT5 MIEN1 MIF MINPP1 MMP1 MMP14 MRC2 MSLN MSN MTPN MUC5AC MVP MXRA8 MYDGF MYH9 MYL6 MYOF NACA NAGA NAGK NAGLU NAMPT NANS NAP1L1 NAP1L4 NARS1 NASP NAXE NDNF NDUFAB1 NECTIN2 NEDD8 NEU1 NHERF1 NIBAN2 NIF3L1 NIT2 NME1 NMT1 NOTCH2 NPC2 NPEPPS NPM1 NPM3 NRCAM NRP1 NSFL1C NT5E NUCB1 NUCB2 NUCKS1 NUCLEOLIN NUDC NUDCD1 NUDT1 NUDT2 NUDT21 NUDT5 NUMA1 NUTF2 OAF OLA1 OSMR OTUB1 P4HB PA2G4 PABPC1 PACSIN2 PAFAH1B1 PAFAH1B2 PAFAH1B3 PAICS PAIP1 PAK2 PAM PARK7 PARP1 PCBP1 PCMT1 PCNA PDAP1 PDCD5 PDCD6 PDCD6IP PDIA3 PDIA4 PDIA6 PDLIM1 PDLIM5 PDLIM7 PEA15 PEBP1 PEPD PFAS PFDN2 PFDN4 PFDN5 PFDN6 PFKP PFN1 PFN2 PGAM1 PGD PGK1 PGLS PGM1 PGM2 PGM3 PGP PHPT1 PKM PLA2G15 PLAT PLAU PLAUR PLBD2 PLD3 PLEC PLIN3 PLOD1 PLOD2 PLOD3 PLS1 PLS3 PLXNB2 PNP POFUT1 POLR2H PPA1 PPA2 PPAT PPIA PPIB PPIC PPIE PPIF PPIH PPIL1 PPIL3 PPM1G PPP1CA PPP1R14B PPP1R7 PPP2R1A PPP4C PPP5C PPT1 PPT2 PRCP PRDX1 PRDX2 PRDX3 PRDX4 PRDX5 PRDX6 PREP PRKCSH PRMT1 PRMT5 PRNP PROCR PRPF19 PRSS23 PSAP PSAT1 PSMA1 PSMA2 PSMA3 PSMA4 PSMA5 PSMA6 PSMA7 PSMB1 PSMB10 PSMB2 PSMB3 PSMB4 PSMB5 PSMB6 PSMB7 PSMB8 PSMB9 PSMC2 PSMC4 PSMC5 PSMD1 PSMD11 PSMD2 PSMD5 PSMD6 PSMD7 PSME1 PSME2 PSPH PTBP1 PTGES3 PTGR1 PTK7 PTMA PTMS PTN PTPA PTPRF PTPRG PTPRJ PTPRK PTPRS PTX3 PUDP PUF60 PVR PXDN PYGB PYGL QDPR QNG1 QPCT QSOX1 QSOX2 RAB14 RAB7A RACK1 RAD23A RAD23B RAN RANBP1 RARS1 RBBP4 RBBP7 RBBP9 RBM8A RBMX RCC2 RCN1 RDX RGMB RMDN1 RNASE4 RNASET2 RNH1 RNPEP RPL10A RPL12 RPL13 RPL18 RPL27 RPL3 RPL30 RPL4 RPL7 RPL7A RPLP1 RPLP2 RPRD1B RPS12 RPS18 RPS2 RPS21 RPS24 RPS25 RPS3 RPS3A RPS4X RPS5 RPS7 RPS8 RPSA RRBP1 RSU1 RTRAF RUVBL1 S100A11 S100A13 S100A16 S100A4 S100A6 SAE1 SBDS SCPEP1 SCRN1 SDC1 SDC4 SDCBP SDF4 SEC13 SEC23A SELENBP1 SEMA3C SEMA4B SEMA7A SERBP1 SERPINA1 SERPINB1 SERPINB6 SERPINB9 SERPINE1 SERPINE2 SERPINH1 SEZ6L2 SF3A1 SF3B3 SF3B4 SFN SFPQ SGCE SGTA SH3BGRL SH3BGRL3 SHISA5 SIL1 SKP1 SLC1A5 SLC2A1 SLC39A10 SLC3A2 SLC7A5 SMPD1 SMS SND1 SNRPA SNRPD1 SNRPD2 SNRPD3 SNRPF SOD1 SOD2 SOD3 SORD SORT1 SPINT1 SPINT2 SPTAN1 SPTBN1 SRGN SRI SRP14 SRP9 SRPX SRSF1 SSB SSBP1 SSRP1 STAT1 STC1 STIP1 STMN1 STRAP STX7 SUB1 SUMF2 SUMO1 SUMO2 SUPT16H SYNCRIP TAGLN TAGLN2 TALDO1 TARS1 TATDN1 TBCA TBCB TCP1 TFG TFPI TFRC TGFB1 TGFB2 TGFBI TGM2 THBD TIMM8A TIMM9 TIMP1 TIMP2 TIMP3 TINAGL1 TKT TLN1 TMEM132A TMOD3 TMPO TMSB10 TMSB4X TNC TNFRSF12A TNFRSF21 TNPO1 TOR1B TPBG TPD52 TPD52L2 TPI1 TPM1 TPM3 TPM4 TPP1 TPR TPT1 TRIM28 TSN TSNAX TSPAN14 TUBB TUBB4B TWF2 TWSG1 TXN TXN2 TXNDC12 TXNDC17 TXNDC5 TXNL1 TXNRD1 U2AF2 UAP1 UBA1 UBE2A UBE2I UBE2K UBE2L3 UBE2M UBE2V1 UBXN1 UCHL3 UFM1 UGP2 ULBP2 UQCRH UROD USP14 USP5 VAPA VAPB VASN VASP VAT1 VBP1 VCL VCP VEGFA VEGFC VIM VPS26A VPS29 VPS35 WARS1 WDR1 WDR5 XPNPEP1 XRCC5 XRCC6 XRN2 YBX3 YWHAB YWHAE YWHAG YWHAH YWHAQ YWHAZ ZG16B

Column: 41467_2023_39287_MOESM13_ESM.xlsx-Discovery_Normoxia-Gene_names
Genes (1154): AARS1 ABAT ABHD14B ABI1 ABI3BP ABRACL ACAA2 ACAT1 ACAT2 ACLY ACO1 ACO2 ACOT7 ACP1 ACTG1 ACTL6A ACTN1 ACTN4 ACTR1A ACTR2 ACTR3 ACY1 ACYP1 ADAM10 ADAM9 ADGRG6 ADH5 ADK ADPRS ADSL ADSS2 AEBP1 AGR2 AGRN AHCY AHNAK AHSA1 AIFM1 AIMP1 AK1 AK2 AKR1A1 AKR1B1 AKR1C1 AKR1C2 ALAD ALCAM ALDH1L1 ALDH9A1 ALDOA ALDOC ALYREF ANG ANGPT1 ANGPTL4 ANP32A ANP32B ANP32E ANPEP ANXA1 ANXA6 AP1B1 AP1G1 AP2A1 AP2B1 APEH APEX1 APLP2 APOD APP ARCN1 ARHGDIA ARHGDIB ARPC1A ARPC1B ARPC2 ARPC3 ARPC4 ARPC5 ARPC5L ARRDC1 ASAH1 ASL ATIC ATOX1 ATP1A1 ATP1B1 ATP5F1B ATP6AP1 ATRN AXL B2M B4GALT1 B4GALT5 B4GAT1 BAG3 BANF1 BASP1 BCAM BCAS1 BCAT1 BCAT2 BCCIP BCHE BGN BID BKGD BLMH BLVRA BLVRB BMP1 BOLA2 BPNT1 BSG BTD BTF3 BZW2 C11orf68 C1QBP C1R C1S C3 CA12 CA2 CAB39 CACYBP CALD1 CALM1 CALML5 CALR CALU CAND1 CANT1 CANX CAP1 CAPG CAPN1 CAPN2 CAPNS1 CAPRIN1 CAPZA1 CAPZA2 CAPZB CARHSP1 CAST CAT CBR1 CBX1 CBX3 CBX5 CCDC6 CCDC80 CCN1 CCN2 CCN4 CCS CCT2 CCT3 CCT4 CCT5 CCT6A CCT7 CCT8 CD109 CD276 CD44 CD59 CD81 CD9 CDC37 CDCP1 CDH1 CDH13 CDH2 CDH3 CDV3 CELSR2 CFB CFH CFL1 CFL2 CFP CHMP3 CHMP4A CHORDC1 CIRBP CKB CKMT1A CLIC1 CLIC4 CLSTN1 CLSTN2 CLSTN3 CLTB CLTC CLU CMBL CMPK1 CNBP CNDP2 CNN2 CNN3 CNPY2 COCH COL12A1 COL18A1 COL1A1 COL1A2 COL3A1 COL4A1 COL4A2 COL5A1 COL5A2 COL6A1 COL6A2 COL6A3 COL7A1 COL8A1 COMT COPA COPB1 COPB2 COPE COPG1 COPS4 CORO1B CORO1C COTL1 COX17 COX6B1 CPA4 CPE CPOX CPQ CPVL CRABP2 CRAT CRIM1 CRIP2 CRK CRKL CRYZ CS CSE1L CSF1 CSF2 CSPG4 CSRP1 CST1 CST2 CST3 CST4 CSTB CTBS CTHRC1 CTNNA1 CTNNB1 CTSA CTSB CTSC CTSD CTSL CTSV CTSZ CTTN CUTA CX3CL1 CXCL1 CXCL12 CXCL8 CYB5A CYCS CYRIB CZIB DAG1 DARS1 DBI DBN1 DBNL DCN DCPH1 DCTN2 DCTPP1 DDAH1 DDAH2 DDB1 DDB2 DDR1 DDX1 DDX21 DEK DENR DHX15 DKK1 DKK3 DLD DLG1 DNAJC8 DNAJC9 DNASE2 DNPEP DNPH1 DPP3 DPP7 DPY30 DPYSL2 DPYSL3 DSC2 DSG2 DSP DSTN DUT DYNC1H1 DYNLL2 ECH1 ECHS1 ECI1 ECM1 EDF1 EDIL3 EEF1A2 EEF1B2 EEF1D EEF1G EEF2 EFEMP1 EFEMP2 EFNA1 EFNA5 EFNB2 EGFR EHD1 EHD2 EIF2S2 EIF3A EIF3B EIF3D EIF3F EIF3G EIF3J EIF3L EIF3M EIF4A1 EIF4B EIF4G1 EIF4H EIF5 EIF5B EIF6 ELAVL1 ELOB ELOC EMD EMILIN1 EMILIN2 EML2 ENO1 ENO2 ENOPH1 ENPP1 ENSA EPCAM EPPK1 EPRS1 ERAP1 ERAP2 ERBB2 ERBB3 ERH ERP29 ERP44 ESD ETF1 EWSR1 EXT1 EXT2 EXTL2 EZR F11R F3 FABP5 FAH FAHD1 FAM120A FAM20C FAM3C FASN FAT1 FBLN1 FBLN7 FBN1 FBP1 FDPS FEN1 FH FHL1 FKBP10 FKBP1A FKBP2 FKBP3 FKBP4 FLNA FLNB FLNC FN1 FREM2 FSCN1 FST FSTL1 FSTL3 FTH1 FTL FUBP1 FUCA1 FUCA2 FUS G3BP1 G6PD GAA GALC GALNS GALNT2 GALNT5 GANAB GAPDH GART GAS6 GATD3 GBA1 GBE1 GCLC GCSH GDF15 GDI1 GDI2 GFPT2 GFRA1 GFUS GGCT GGH GLA GLB1 GLG1 GLO1 GLOD4 GLRX GLRX3 GM2A GMDS GMFB GNAS GNB1 GNPDA1 GNS GOLM1 GOT1 GOT2 GPC1 GPI GPX3 GRB2 GRHPR GRN GRPEL1 GSN GSR GSS GSTM3 GSTO1 GSTP1 GSTZ1 GXYLT1 GYG1 H1-2 H1-5 H3-3A H3C15 H4C1 HADH HAGH HARS1 HDGF HDGFL3 HEBP2 HEXA HEXB HIBADH HINT1 HK1 HLA-A HLA-B HMCN1 HMGA1 HMGB2 HMGB3 HMGN1 HMGN2 HNRNPA0 HNRNPA2B1 HNRNPA3 HNRNPAB HNRNPD HNRNPF HNRNPH1 HNRNPH3 HNRNPK HNRNPL HNRNPM HNRNPR HNRNPU HP1BP3 HPRT1 HSP90AA1 HSP90AB1 HSP90B1 HSPA13 HSPA4 HSPA5 HSPA8 HSPA9 HSPB1 HSPD1 HSPE1 HSPG2 HSPH1 HTRA1 HYOU1 IARS1 ICAM1 ICAM2 IDH1 IDI1 IDUA IFI30 IFT25 IGF2 IGF2R IGFBP1 IGFBP2 IGFBP3 IGFBP4 IGFBP5 IGFBP6 IGFBP7 IGFBPL1 IL1RAP IL6 IL6ST ILF2 ILF3 IMPA1 INHBA IPO5 IPO7 IPO9 IQGAP1 ISG15 ISOC1 ISYNA1 ITGA2 ITGA3 ITGB1 ITGBL1 ITM2B ITPR3 JAG1 JPT1 JUP KARS1 KHSRP KIF23 KIF5B KISS1 KLK11 KLK6 KPNA2 KPNB1 KRT18 KYNU L1CAM LACTB2 LAMA4 LAMA5 LAMB1 LAMB2 LAMB3 LAMC1 LAMC2 LAMP1 LAMP2 LAP3 LASP1 LAYN LCN2 LDHA LDHB LDLR LFNG LGALS1 LGALS3 LGALS3BP LGMN LIF LIPA LMAN2 LMNA LMNB1 LMNB2 LOX LOXL1 LOXL2 LOXL3 LRP1 LRRC59 LRRFIP1 LSM5 LSM8 LSR LTA4H LTBP1 LTBP2 LTBP3 LUM LXN LYPD3 MACROH2A1 MAN1A1 MAN1B1 MAN2A1 MAN2B1 MANBA MANF MAP1B MAP4 MAPK1 MAPRE1 MARCKS MARCKSL1 MAT2A MAT2B MATN3 MATR3 MAVS MB MBTPS1 MCAM MCM6 MDH1 MDH2 MDK ME1 MET METRNL MFAP2 MFGE8 MGAT2 MGAT5 MIEN1 MIF MINPP1 MIX23 MMP1 MMP2 MRC2 MSLN MSN MTPN MUC1 MUC5AC MUC5B MUC6 MVP MXRA8 MYDGF MYH9 MYL6 MYOF NACA NAGA NAGK NAGLU NAMPT NANS NAP1L1 NAP1L4 NARS1 NASP NAXE NCAM2 NCKAP1 NDNF NDUFAB1 NECTIN2 NECTIN4 NEDD8 NEO1 NEU1 NHERF1 NIBAN2 NIF3L1 NIT2 NME1 NOL3 NOTCH2 NPC2 NPEPL1 NPEPPS NPM1 NPM3 NPNT NQO1 NRCAM NRP1 NSFL1C NT5C2 NT5DC1 NT5E NUCB1 NUCKS1 NUCLEOLIN NUDC NUDCD1 NUDT1 NUDT2 NUDT21 NUDT5 NUMA1 NUTF2 OAF OLA1 OLFML2B OLFML3 OSMR OTUB1 OXCT1 P4HB PA2G4 PABPC1 PAFAH1B1 PAFAH1B2 PAFAH1B3 PAICS PAIP1 PAK2 PAM PARK7 PARP1 PAXX PCBD1 PCBP1 PCDH1 PCMT1 PCNA PCOLCE PCP4 PDAP1 PDCD5 PDCD6 PDCD6IP PDE6D PDIA3 PDIA4 PDIA6 PDLIM1 PDLIM5 PDXK PEA15 PEBP1 PEPD PFAS PFDN2 PFDN4 PFDN5 PFDN6 PFKP PFN1 PFN2 PGAM1 PGD PGK1 PGLS PGM1 PGM2 PGM3 PGP PHPT1 PIK3IP1 PKM PLA2G15 PLAT PLAU PLAUR PLBD2 PLEC PLOD1 PLOD2 PLOD3 PLS1 PLS3 PLTP PLXNB2 PNP POFUT1 POLR2H POSTN PPA1 PPA2 PPIA PPIB PPIC PPIE PPIF PPIL1 PPIL3 PPM1G PPP1CA PPP1R14B PPP1R7 PPP2R1A PPP4C PPP5C PPT1 PPT2 PRCP PRDX1 PRDX2 PRDX3 PRDX4 PRDX5 PRDX6 PREP PRKCSH PRMT1 PRMT5 PRMT6 PRNP PROCR PRPF19 PRSS23 PRSS8 PSAP PSAT1 PSG4 PSMA1 PSMA2 PSMA3 PSMA4 PSMA5 PSMA6 PSMA7 PSMB1 PSMB10 PSMB2 PSMB3 PSMB4 PSMB5 PSMB6 PSMB7 PSMB8 PSMB9 PSMC3 PSMC5 PSMD1 PSMD11 PSMD2 PSMD5 PSMD6 PSMD7 PSME1 PSME2 PTBP1 PTGES3 PTGFRN PTGR1 PTK7 PTMA PTMS PTN PTPA PTPRF PTPRG PTPRJ PTPRK PTPRS PTX3 PUDP PUF60 PVR PXDN PYCARD PYGB PYGL QDPR QNG1 QPRT QSOX1 QSOX2 RAB14 RAB7A RACK1 RAD23A RAD23B RAN RANBP1 RARS1 RBBP4 RBBP7 RBM3 RBM8A RBMX RCC2 RCN1 RDX RGMB RMDN1 RNASE4 RNASET2 RNH1 RNPEP RPL10A RPL12 RPL13 RPL18 RPL27 RPL3 RPL30 RPL4 RPL7A RPLP1 RPLP2 RPRD1B RPS12 RPS18 RPS2 RPS21 RPS24 RPS25 RPS3 RPS3A RPS4X RPS5 RPS7 RPS8 RPSA RRBP1 RSL1D1 RSU1 RTRAF RUVBL1 S100A11 S100A13 S100A14 S100A16 S100A4 S100A6 SBDS SCPEP1 SCRIB SCRN1 SDC1 SDC4 SDCBP SDF4 SEC13 SEC23A SELENBP1 SEMA3C SEMA3F SEMA7A SEPHS1 SERBP1 SERPINA1 SERPINA3 SERPINA5 SERPINB1 SERPINB6 SERPINB9 SERPINE1 SERPINE2 SERPINH1 SEZ6L2 SF3A1 SF3B2 SF3B3 SF3B4 SFN SFPQ SFRP2 SGTA SH3BGRL SH3BGRL3 SHISA5 SHMT1 SHTN1 SKP1 SLC12A2 SLC1A5 SLC39A6 SLC3A2 SLC7A5 SLTM SMARCC2 SMS SND1 SNRPA SNRPD1 SNRPD2 SNRPD3 SNRPF SOD1 SOD2 SOD3 SORD SORT1 SPARC SPINT1 SPINT2 SPOCK1 SPTAN1 SPTBN1 SRGN SRP9 SRPX SSB SSBP1 SSC5D SSRP1 ST14 STARD10 STC1 STC2 STIP1 STMN1 STRAP STX7 SUB1 SULF2 SUMF2 SUMO1 SUMO2 SUPT16H SYNCRIP TACSTD2 TAGLN TAGLN2 TALDO1 TARS1 TATDN1 TBCA TCN1 TCP1 TFF1 TFF3 TFG TFPI TFRC TGFB1 TGFB2 TGFBI TGM2 THOP1 THY1 TIMM8A TIMM9 TIMP1 TIMP2 TIMP3 TINAGL1 TKFC TKT TLN1 TMEM132A TMOD3 TMPO TMSB10 TMSB4X TNC TNFRSF12A TNFRSF21 TNPO1 TOR1B TPBG TPD52 TPD52L2 TPI1 TPM1 TPM3 TPM4 TPP1 TPR TPT1 TRIM28 TSN TSNAX TUBB TUBB4B TWF2 TWSG1 TXN TXN2 TXNDC12 TXNDC17 TXNDC5 TXNL1 TXNRD1 TXNRD2 U2AF2 UAP1 UBA1 UBE2I UBE2K UBE2L3 UBE2M UBE2V1 UCHL3 UFM1 UGDH UGP2 ULBP2 UQCRH UROD USP14 USP5 USP7 VAPA VAPB VASN VASP VAT1 VBP1 VCAN VCL VCP VEGFA VEGFC VIM VPS26A VPS35 WARS1 WDR1 WDR5 XPO1 XPOT XRCC5 XRCC6 XRN2 YBX3 YWHAB YWHAE YWHAG YWHAH YWHAQ YWHAZ ZG16B

Column: 41467_2023_39287_MOESM13_ESM.xlsx-Discovery_Hypoxia-Gene_names
Genes (1188): AARS1 ABAT ABHD14B ABI3BP ABRACL ACAA2 ACAT1 ACAT2 ACLY ACO1 ACO2 ACOT7 ACP1 ACTB ACTG1 ACTN1 ACTN4 ACTR1A ACTR2 ACTR3 ACY1 ACYP1 ADAM10 ADAM8 ADAM9 ADGRG6 ADH5 ADIRF ADK ADSL ADSS2 AGR2 AGRN AGT AHCY AHNAK AHSA1 AIFM1 AIMP1 AK1 AK2 AKR1A1 AKR1B1 AKR1C1 AKR1C2 ALAD ALCAM ALDH2 ALDH7A1 ALDH9A1 ALDOA ALDOC ALYREF ANG ANGPT1 ANGPTL4 ANP32A ANP32B ANP32E ANPEP ANXA1 ANXA5 ANXA6 AP1B1 AP1G1 AP2A1 AP2B1 APEH APEX1 APLP2 APOD APP ARCN1 ARHGDIA ARHGDIB ARPC1A ARPC1B ARPC2 ARPC3 ARPC4 ARPC5 ARPC5L ARRDC1 ARSA ASAH1 ASL ASNS ATIC ATOX1 ATP1A1 ATP1B1 ATP5F1B ATP6AP1 ATRN AXL AZGP1 B2M B4GALT1 B4GALT5 B4GAT1 BAG3 BAMBI BANF1 BASP1 BCAM BCAS1 BCAT1 BCAT2 BCCIP BCHE BGN BID BKGD BLMH BLVRA BLVRB BMP1 BOLA2 BPNT1 BSG BTD BTF3 BZW1 BZW2 C1QBP C1R C1S C3 CA12 CA2 CAB39 CACYBP CALD1 CALM1 CALML5 CALR CALU CAND1 CANT1 CANX CAP1 CAPG CAPN1 CAPN2 CAPNS1 CAPRIN1 CAPZA1 CAPZA2 CAPZB CARHSP1 CAST CAT CBR1 CBS CBX1 CBX3 CBX5 CCDC6 CCDC80 CCN1 CCN2 CCN4 CCS CCT2 CCT3 CCT4 CCT5 CCT6A CCT7 CCT8 CD109 CD248 CD276 CD44 CD59 CD81 CD9 CDC37 CDCP1 CDH1 CDH13 CDH2 CDV3 CELSR2 CFB CFH CFL1 CFL2 CHI3L1 CHMP3 CHMP4A CHORDC1 CHST11 CIRBP CKB CKMT1A CLIC1 CLIC4 CLSTN1 CLSTN2 CLSTN3 CLTC CLU CMBL CMPK1 CNBP CNDP2 CNN2 CNN3 CNPY2 COL12A1 COL18A1 COL1A1 COL1A2 COL3A1 COL4A1 COL4A2 COL5A1 COL5A2 COL6A1 COL6A2 COL6A3 COL7A1 COL8A1 COMT COPA COPB2 COPE COPG1 COPS4 CORO1B CORO1C COTL1 COX17 COX6B1 CPA4 CPE CPOX CPPED1 CPQ CPSF6 CPVL CPXM2 CRABP2 CRAT CRIM1 CRIP2 CRK CRKL CRTAP CRYZ CS CSE1L CSF1 CSF2 CSPG4 CSRP1 CST1 CST2 CST3 CST4 CSTB CTBS CTHRC1 CTNNA1 CTNNB1 CTSA CTSB CTSC CTSD CTSL CTSV CTSZ CTTN CUTA CX3CL1 CXCL1 CXCL12 CXCL8 CYB5A CYCS CYRIB CZIB DAG1 DARS1 DBI DBNL DCN DCPH1 DCTN2 DCTPP1 DCUN1D1 DCXR DDAH1 DDAH2 DDB1 DDB2 DDR1 DDX21 DEK DENR DHPS DHX15 DKK1 DKK3 DLD DLG1 DNAJC8 DNAJC9 DNASE2 DNPEP DNPH1 DPP3 DPP7 DPY30 DPYSL2 DPYSL3 DSC2 DSC3 DSG2 DSP DSTN DUT DYNC1H1 DYNLL2 ECH1 ECHS1 ECI1 ECM1 EDF1 EDIL3 EEF1A2 EEF1B2 EEF1D EEF1E1 EEF1G EEF2 EFEMP1 EFEMP2 EFNA1 EFNA5 EFNB2 EGFR EHD1 EHD2 EIF1 EIF2S2 EIF3A EIF3B EIF3D EIF3F EIF3G EIF3J EIF3L EIF3M EIF4A1 EIF4B EIF4G1 EIF4H EIF5 EIF5B EIF6 ELAVL1 ELOB ELOC EMD EMILIN1 EMILIN2 EML2 ENO1 ENO2 ENOPH1 ENPP1 ENSA EPCAM EPHA2 EPPK1 EPRS1 ERAP1 ERAP2 ERBB2 ERH ERP29 ERP44 ESD ETF1 EWSR1 EXT1 EXT2 EXTL2 EZR F11R F3 FABP5 FAH FAHD1 FAM120A FAM3B FAM3C FASN FAT1 FBLN1 FBLN7 FBN1 FBP1 FDPS FEN1 FH FHL1 FKBP10 FKBP1A FKBP2 FKBP3 FKBP4 FLNA FLNB FLNC FN1 FREM2 FSCN1 FST FSTL1 FSTL3 FTH1 FTL FUBP1 FUCA1 FUCA2 FUS G3BP1 G6PD GAA GALC GALNS GALNT2 GALNT5 GANAB GAPDH GART GAS6 GATD3 GBA1 GBE1 GCLC GCNT2 GCSH GDF15 GDI1 GDI2 GFPT2 GFRA1 GFUS GGCT GGH GLA GLB1 GLG1 GLO1 GLOD4 GLRX GLRX3 GM2A GMDS GMFB GNAS GNB1 GNPDA1 GNS GOLM1 GOT1 GOT2 GPC1 GPD1L GPI GPNMB GPX3 GRB2 GRN GRPEL1 GSN GSR GSS GSTM3 GSTO1 GSTP1 GSTZ1 GTF2I GYG1 H1-2 H1-5 H3-3A H4C1 HADH HAGH HARS1 HDDC2 HDGF HDGFL3 HEBP2 HEXA HEXB HIBADH HINT1 HK1 HLA-A HLA-B HMCN1 HMGA1 HMGB2 HMGB3 HMGCS1 HMGN1 HMGN2 HNRNPA0 HNRNPA2B1 HNRNPA3 HNRNPAB HNRNPD HNRNPDL HNRNPF HNRNPH1 HNRNPH3 HNRNPK HNRNPL HNRNPM HNRNPR HNRNPU HP1BP3 HPRT1 HSBP1 HSP90AA1 HSP90AB1 HSP90B1 HSPA13 HSPA4 HSPA5 HSPA8 HSPA9 HSPB1 HSPD1 HSPE1 HSPG2 HSPH1 HTRA1 HUWE1 HYOU1 IARS1 ICAM1 ICAM2 IDH1 IDH2 IDI1 IDUA IFI30 IFT25 IGF2 IGF2R IGFBP1 IGFBP2 IGFBP3 IGFBP4 IGFBP5 IGFBP6 IGFBP7 IGFBPL1 IGSF3 IL17C IL1RAP IL6 IL6ST ILF2 ILF3 IMPA1 INHBA IPO5 IPO7 IPO9 IQGAP1 ISG15 ISOC1 IST1 ISYNA1 ITGA2 ITGA3 ITGB1 ITGBL1 ITM2B JAG1 JPT1 JUP KARS1 KHSRP KIF5B KISS1 KLK11 KLK6 KPNA2 KPNB1 KRT18 KYNU L1CAM LACTB2 LAMA4 LAMA5 LAMB1 LAMB3 LAMC1 LAMC2 LAMP1 LAMP2 LANCL1 LAP3 LASP1 LAYN LCN2 LDHA LDHB LDLR LGALS1 LGALS3 LGALS3BP LGMN LHPP LIF LIPA LMAN2 LMNA LMNB1 LMNB2 LOX LOXL1 LOXL2 LOXL3 LRP1 LRRC59 LRRFIP1 LSM5 LSM8 LSR LTA4H LTBP1 LTBP2 LTBP3 LTBP4 LUM LXN LYPD3 MACROH2A1 MAN1A1 MAN1B1 MAN2A1 MAN2B1 MAN2B2 MANBA MANF MAP1B MAP4 MAPK1 MAPRE1 MARCKS MARCKSL1 MAT2A MATR3 MB MBTPS1 MCAM MCM6 MDH1 MDH2 MDK ME1 MET METRNL MFAP2 MFGE8 MGAT2 MGAT5 MIEN1 MIF MINPP1 MMP1 MMP14 MMP2 MRC2 MSLN MSN MTPN MUC1 MUC5AC MUC5B MUC6 MVP MXRA5 MXRA8 MYDGF MYH9 MYL6 MYOF NACA NAGA NAGK NAGLU NAMPT NANS NAP1L1 NAP1L4 NARS1 NASP NAXE NCAM2 NDNF NDUFAB1 NECTIN1 NECTIN2 NECTIN4 NEDD8 NEO1 NEU1 NHERF1 NIBAN2 NIF3L1 NIT2 NME1 NMT1 NOTCH2 NPC2 NPEPL1 NPEPPS NPM1 NPM3 NQO1 NRCAM NRP1 NSFL1C NT5C2 NT5DC1 NT5E NUCB1 NUCB2 NUCKS1 NUCLEOLIN NUDC NUDCD1 NUDT1 NUDT2 NUDT21 NUDT5 NUMA1 NUTF2 OAF OLA1 OLFML2B OLFML3 OSMR OTUB1 OXCT1 P4HB PA2G4 PABPC1 PACSIN2 PAFAH1B1 PAFAH1B2 PAFAH1B3 PAICS PAIP1 PAK2 PAM PARK7 PARP1 PAXX PCBD1 PCBP1 PCMT1 PCNA PCOLCE PCP4 PDAP1 PDCD5 PDCD6 PDCD6IP PDIA3 PDIA4 PDIA6 PDLIM1 PDLIM5 PDLIM7 PDXK PEA15 PEBP1 PEPD PFAS PFDN2 PFDN4 PFDN5 PFDN6 PFKP PFN1 PFN2 PGAM1 PGD PGK1 PGLS PGM1 PGM2 PGM3 PGP PHPT1 PIK3IP1 PIN4 PIP PKM PLA2G15 PLAT PLAU PLAUR PLBD2 PLEC PLOD1 PLOD2 PLOD3 PLS1 PLS3 PLTP PLXNB2 PNP POFUT1 POLR2H POSTN PPA1 PPA2 PPAT PPIA PPIB PPIC PPIE PPIF PPIL1 PPIL3 PPM1G PPP1CA PPP1R14B PPP1R7 PPP2R1A PPP4C PPP5C PPP6C PPT1 PPT2 PRCP PRDX1 PRDX2 PRDX3 PRDX4 PRDX5 PRDX6 PREP PRKCSH PRMT1 PRNP PROCR PRPF19 PRSS23 PRSS8 PSAP PSAT1 PSG4 PSMA1 PSMA2 PSMA3 PSMA4 PSMA5 PSMA6 PSMA7 PSMB1 PSMB10 PSMB2 PSMB3 PSMB4 PSMB5 PSMB6 PSMB7 PSMB8 PSMB9 PSMC2 PSMC3 PSMC5 PSMD1 PSMD11 PSMD2 PSMD5 PSMD6 PSMD7 PSME1 PSME2 PSPH PTBP1 PTGES3 PTGFRN PTGR1 PTK7 PTMA PTMS PTN PTPA PTPRF PTPRG PTPRJ PTPRK PTPRS PTX3 PUDP PUF60 PVR PXDN PYCARD PYGB PYGL QDPR QNG1 QPCT QPRT QSOX1 QSOX2 RAB14 RAB7A RACK1 RAD23A RAD23B RAN RANBP1 RARS1 RBBP4 RBBP7 RBM3 RBM8A RBMX RCC2 RCN1 RDX RGMB RMDN1 RNASE4 RNASET2 RNH1 RNPEP RPE RPL10A RPL12 RPL13 RPL14 RPL18 RPL27 RPL30 RPL4 RPL7 RPL7A RPLP1 RPLP2 RPRD1B RPS12 RPS18 RPS2 RPS21 RPS24 RPS25 RPS3 RPS3A RPS4X RPS5 RPS7 RPS8 RPSA RRBP1 RSL1D1 RSU1 RTRAF RUVBL1 S100A11 S100A13 S100A14 S100A16 S100A4 S100A6 S100P SBDS SCARB2 SCIN SCPEP1 SCRN1 SDC1 SDC4 SDCBP SDF4 SEC13 SEC23A SELENBP1 SEMA3C SEMA7A SEPHS1 SERBP1 SERPINA1 SERPINA3 SERPINB1 SERPINB2 SERPINB6 SERPINB9 SERPINE1 SERPINE2 SERPINH1 SEZ6L2 SF3A1 SF3B2 SF3B3 SF3B4 SFN SFPQ SFRP2 SGTA SH3BGRL SH3BGRL3 SHISA5 SHTN1 SKP1 SLC1A5 SLC2A1 SLC3A2 SLC7A5 SMARCC2 SMS SND1 SNRPA SNRPD1 SNRPD2 SNRPD3 SNRPF SOD1 SOD2 SORD SORT1 SPARC SPINT1 SPINT2 SPOCK1 SPTAN1 SPTBN1 SRGN SRI SRP9 SRPX SRSF1 SSB SSBP1 SSC5D ST14 STARD10 STAT1 STC1 STC2 STIP1 STMN1 STRAP STX12 STX7 SUB1 SUCLG1 SUCLG2 SULF1 SULF2 SUMF2 SUMO1 SUMO2 SUPT16H SYNCRIP TACSTD2 TAGLN TAGLN2 TALDO1 TARDBP TARS1 TATDN1 TBCA TCN1 TCP1 TFF1 TFF3 TFG TFPI TFRC TGFB1 TGFB2 TGFBI TGM2 THY1 TIMM8A TIMM9 TIMP1 TIMP2 TIMP3 TINAGL1 TKFC TKT TLN1 TMEM132A TMOD3 TMPO TMSB10 TMSB4X TNC TNFRSF12A TNFRSF21 TNPO1 TOR1B TPBG TPD52 TPD52L2 TPI1 TPM1 TPM3 TPM4 TPP1 TPR TPT1 TRIM28 TSN TSNAX TUBB TUBB4B TWF2 TWSG1 TXN TXN2 TXNDC12 TXNDC17 TXNDC5 TXNL1 TXNRD1 TXNRD2 U2AF2 UAP1 UBA1 UBE2I UBE2K UBE2L3 UBE2V1 UBFD1 UBXN1 UCHL3 UFM1 UGDH UGP2 ULBP2 UQCRH UROD USP14 USP5 USP7 VAPA VAPB VASN VASP VAT1 VBP1 VCAN VCL VCP VEGFA VEGFC VIM VPS26A VPS35 VTA1 WARS1 WDR1 WDR12 WDR5 XPNPEP1 XPO1 XPOT XRCC5 XRCC6 YBX3 YWHAB YWHAE YWHAG YWHAH YWHAQ YWHAZ ZG16B
